Paper: PMC10842760 (part 7 of 8)
Gene lists read by software from the paper's tables and supplementary files (Rummagene). Names were converted to human gene symbols, whatever the organism studied; row order is not kept.

Column: NIHMS1954806-supplement-8.xlsx-superenhancers_SUM185_wt_short-closest_gene
Genes (2059): A4GALT AARD ABCA4 ABCC12 ABCC2 ABCC3 ABHD11 ABHD2 ABI1 ABLIM2 ABLIM3 ABTB1 ACAA2 ACBD5 ACBD6 ACIN1 ACKR3 ACOT6 ACP6 ACTB ACTBL2 ACTG1 ACTN1 ACTN4 ACTR3C ACVR1 ADAM12 ADAM17 ADAM8 ADAMTS12 ADAMTS14 ADAMTS18 ADAMTS4 ADAMTS6 ADAMTS9 ADAMTSL4 ADAP1 ADGRA2 ADGRE5 ADGRF1 ADGRG1 ADH5 ADIPOR1 ADM ADORA2B ADRA2C ADRB2 ADRM1 AFAP1L2 AFF4 AGAP1 AGR2 AGR3 AGRN AGTR1 AHDC1 AHNAK AHNAK2 AJUBA AKAP10 AKAP8 AKIP1 AKIRIN2 AKNAD1 AKR1B1 AKR1B15 AKR1C2 ALCAM ALDH3A2 ALDH3B1 ALDH3B2 ALDH7A1 ALKBH5 ALOX15B ALS2CL AMD1 AMELX AMN1 AMZ1 ANAPC11 ANG ANK1 ANK3 ANKH ANKLE2 ANKMY2 ANKRD10 ANKRD2 ANKRD28 ANKRD30A ANKRD30B ANKRD35 ANKRD40 ANKRD55 ANO3 ANP32A ANP32B ANTXRL ANXA1 ANXA11 ANXA2 ANXA2R ANXA5 AOPEP AP2M1 APCDD1 APOL6 APP AQP3 ARAF ARB2A ARF1 ARFGAP3 ARFGEF2 ARHGAP11B ARHGAP22 ARHGAP29 ARHGAP8 ARHGDIA ARHGEF12 ARHGEF18 ARHGEF2 ARHGEF40 ARID1B ARID5B ARL4C ARL6IP5 ARL8B ARMC1 ARMC5 ARPC1B ARPC2 ARPC5 ARRDC1 ARRDC3 ART4 ARTN ASAP1 ASAP2 ASAP3 ASCC2 ASF1A ASF1B ASXL1 ATF4 ATF7IP ATG101 ATN1 ATP1A1 ATP5MG ATP6V0A4 ATP6V0E2 ATP6V1G3 ATP8B1 ATP9A ATRAID ATXN2 ATXN2L ATXN7L3 AURKB AXIN1 AXL AZIN1 B3GNT3 B4GALT5 BAG3 BAG4 BANP BARHL1 BARX2 BATF BAZ1A BAZ2A BBS12 BBX BCAP31 BCAR1 BCHE BCL11A BCL2L11 BCL2L14 BCL6 BCOR BEGAIN BEND6 BEST1 BHLHE40 BICRA BIK BIN1 BIN3 BIRC3 BLCAP BMERB1 BMF BMP1 BMP10 BMP4 BMPR1B BNC1 BPIFB1 BRD1 BRD3 BRI3 BRWD1 BTBD3 BUB3 BZW1 C11orf58 C12orf75 C14orf132 C15orf62 C1GALT1 C1QTNF6 C1orf105 C1orf174 C1orf198 C20orf144 C20orf96 C4B_2 C4orf51 C6orf132 C6orf141 C6orf62 C8orf48 C9orf152 C9orf85 CACHD1 CACNG4 CACUL1 CADM2 CALCRL CALML5 CALU CAMK2D CAMKK1 CAND1 CAP1 CAPG CAPN1 CAPN2 CAPN8 CAPN9 CAPNS1 CAPRIN1 CAPS CAPSL CARD19 CARD9 CASP8 CASZ1 CAV2 CAVIN1 CBLN2 CBX4 CBX5 CBX7 CCBE1 CCDC12 CCDC125 CCDC185 CCDC47 CCDC50 CCDC71L CCDC80 CCDC91 CCN2 CCN4 CCND1 CCND3 CCNL1 CCNYL1 CD14 CD164 CD180 CD46 CD47 CD70 CD82 CD83 CD9 CDA CDC20 CDC42 CDC42BPB CDC42BPG CDC42EP2 CDC42EP3 CDC42EP4 CDC42SE1 CDC6 CDCA4 CDH1 CDH18 CDH19 CDH5 CDH6 CDK13 CDK17 CDK19 CDK2AP1 CDK5 CDKAL1 CDKN1B CDKN2A CDR2 CDS1 CEACAM3 CEACAM6 CEBPD CELSR1 CENPB CENPU CEP170 CEP290 CEP63 CEP70 CERS2 CFL1 CFLAR CGN CHCHD4 CHD3 CHD4 CHD6 CHIC2 CHKA CHML CHSY1 CIDEA CIDEC CIRBP CIROZ CISH CITED2 CKAP4 CKS2 CLCN2 CLDN4 CLDN6 CLDN7 CLEC14A CLEC2D CLIC4 CLIC5 CLIP4 CLK1 CLK4 CLMN CLOCK CLSTN1 CLTC CMBL CMIP CMTM7 CNBP CNIH3 CNN3 CNOT12 CNOT6 CNOT8 CNPY1 COL14A1 COL17A1 COL18A1 COL1A1 COL1A2 COL26A1 COL5A2 COL6A2 COL6A3 COL8A1 COMMD3 COMP COMT COPS5 COPS8 COQ5 COQ8B CORO1A CORO1C CORO2B COX20 CPED1 CPLX2 CPM CPTP CRABP2 CRACR2A CREB1 CREB3 CRIM1 CRIP2 CRISPLD2 CRKL CRPPA CRYAA CRYZL1 CSF3 CSK CSNK1A1 CSNK1A1L CSNK1D CST6 CSTB CTAGE1 CTBP1 CTBP2 CTCF CTDSP1 CTDSP2 CTIF CTLA4 CTNNB1 CTNND1 CTSB CTSC CTTN CTTNBP2NL CUEDC1 CUL4A CUL4B CWC27 CX3CL1 CXCL1 CXCL13 CXXC5 CYB561 CYCS CYP27C1 CYREN CYSRT1 CYTH1 DAB2 DAG1 DAGLA DAGLB DALRD3 DAZL DBF4 DCAF5 DCAKD DCBLD1 DCBLD2 DCUN1D2 DDAH1 DDB2 DDIT4 DDX3X DDX47 DEFB115 DENND2A DENND2D DENND3 DENND4C DERA DGCR2 DGKB DGLUCY DIDO1 DIP2B DIPK2A DISC1 DLC1 DLG5 DLX4 DMD DMRT1 DNAAF2 DNAI4 DNAJB1 DNAJB4 DNAJB6 DNAJC1 DNAJC5 DNAJC7 DNASE1 DNMT1 DOCK11 DOCK2 DOP1B DPP9 DPT DRC10 DRC8 DSG1 DSTN DTX4 DTYMK DUOX1 DUSP10 DUSP14 DUSP16 DUSP22 DUSP28 DUSP4 DUSP6 DVL1 DVL2 DYNC1H1 DYNC2I2 DYNLT1 DYNLT4 DYRK1A DYRK2 E2F2 E2F3 EAPP EBF1 ECH1 ECHDC3 ECPAS ECT2 ECT2L EDEM1 EDIL3 EDN1 EDN2 EEA1 EEF1A1 EEF1D EEF2K EFCC1 EFEMP1 EFHD2 EFNA1 EFNA3 EFNA5 EFNB1 EFNB2 EFTUD2 EGFR EGR2 EHF EID3 EIF2B2 EIF2B5 EIF4A2 EIF4B EIF4G3 ELF1 ELF3 ELFN1 ELN ELOVL6 EMILIN2 EMP3 ENAH ENPP2 EOLA2 EPAS1 EPB41L1 EPB41L4A EPB41L4B EPC2 EPG5 EPHA2 EPHB4 EPHX1 EPN3 EPS8 ERBB2 ERBIN ERCC1 ERLN ERMP1 ERRFI1 ERVFRD-1 ESR1 ESRP2 ESYT2 ETFA ETS2 ETV1 ETV3 ETV4 ETV6 EVC EXD3 EXOC3L4 EXOSC4 EYA2 EYA4 F11R F3 F8A2 FAAP100 FAAP20 FABP12 FAIM2 FAM110C FAM151B FAM156A FAM156B FAM161A FAM163B FAM174B FAM180A FAM186A FAM222B FAM25G FAM3C FAM43A FAM9C FANCL FAR1 FASTK FBLIM1 FBN1 FBRS FBXW12 FCHO2 FDFT1 FER FEZF2 FGD6 FGF19 FGF2 FGFR2 FGFR3 FHIP2A FHIT FHL2 FHOD1 FHOD3 FIGN FIGNL2 FJX1 FLII FLNA FLNB FLRT2 FLT1 FLYWCH1 FN1 FNBP1 FNDC3B FOSL2 FOXC2 FOXD4L5 FOXJ2 FOXK1 FOXN2 FOXO3 FOXO6 FOXQ1 FRMD5 FRMD6 FRZB FSCN1 FSHR FST FSTL1 FTL FTSJ1 FURIN FXYD5 FYB1 FYCO1 FZD1 FZD10 FZD7 GABRE GABRP GADD45B GADD45G GAL3ST2 GALNT17 GAN GAPDH GARIN4 GAS6 GASK1B GATA2 GATAD2A GATD1 GBP3 GCLM GCNT2 GCOM1 GEMIN7 GGCT GJA1 GLI3 GLIS1 GLIS2 GLIS3 GLRX3 GLS GLUL GM2A GMPR GNA13 GNA14 GNAI2 GNAQ GNB1L GNB2 GOLIM4 GOLPH3 GPBP1 GPBP1L1 GPC1 GPC6 GPD2 GPM6B GPR137 GPR160 GPR68 GPR78 GPR84 GPR87 GPRC5C GPT GRAMD2A GRAMD2B GREB1L GRHL3 GRHPR GRIN1 GRK2 GSAP GSE1 GSK3A GSK3B GSN GSR GTF2H5 GTF2I GTF2IRD1 GTF2IRD2B GTF3A GTF3C2 GTPBP2 GUCY1A1 GUK1 GULP1 H1-0 H1-2 H2AC16 H2AC7 H2BC11 H2BC13 H2BC21 H2BC3 H2BC5 H3-3A H3C12 H3C14 H3C6 H3C7 H4C11 H4C14 H4C2 H4C5 H4C8 HAAO HACD2 HACL1 HAO1 HAPSTR1 HASPIN HDAC7 HDGF HDIP1 HEATR6 HEG1 HERC3 HERC4 HES1 HES7 HEXB HEXIM1 HIC1 HIF1A HIF3A HINT1 HIPK2 HIPK3 HIVEP1 HIVEP2 HIVEP3 HK2 HKDC1 HLA-DRB3 HLA-DRB4 HMGA2 HMGB1 HMGCS2 HMGN4 HMOX1 HNF4G HNRNPA0 HNRNPA2B1 HNRNPA3 HNRNPAB HNRNPF HNRNPH1 HNRNPH3 HNRNPK HNRNPU HNRNPUL1 HOOK2 HOPX HOXC11 HPCAL1 HPGD HRH1 HRK HS3ST1 HSD11B2 HSF1 HSP90AA1 HSPB1 HSPBAP1 HUWE1 HYAL2 ICOSLG IDH2 IDO1 IER5 IER5L IFFO2 IFITM10 IFITM2 IFNGR1 IFT25 IGDCC3 IGF2BP2 IGF2BP3 IGFBP1 IGFBP3 IGSF9B IKBKG IKZF2 IL15RA IL17B IL18 IL37 IL6ST IMP3 INAFM2 INAVA INHBA INHBB INO80C INPP4B INSIG1 IPO5 IPO7 IQGAP1 IQGAP2 IQSEC1 IRAG1 IRAK1 IRF2 IRF2BP2 IRF2BPL IRF6 IRX2 ISCA1 ITGA1 ITGA11 ITGB4 ITGB6 ITGB8 ITM2B ITPR2 ITPRIPL2 JADE2 JARID2 JDP2 JRK JUN JUND JUP KANK4 KAT6B KCNC3 KCNJ12 KCNK17 KCNS1 KCNS2 KCTD20 KCTD3 KCTD4 KDM2A KDM4B KDM4C KDM5B KDM5C KDM6B KDM7A KHNYN KIAA0232 KIAA1549 KIF13A KIF21B KIF26B KIF3C KITLG KLF10 KLF3 KLF4 KLF5 KLF6 KLF7 KLF9 KLHDC2 KLHL21 KLHL29 KLHL35 KLK10 KLLN KMT2D KMT5A KRABD2 KRT13 KRT18 KRT23 KRT78 KRT8 KRT80 KRTAP4-7 LAD1 LAGE3 LAMB1 LAMP5 LANCL2 LAPTM4A LARP1 LARP4B LASP1 LDB1 LDLR LDLRAD3 LDLRAD4 LDLRAP1 LENG1 LEPROT LFNG LGALS1 LGALS3 LGSN LHFPL2 LHFPL7 LIFR LIMCH1 LIMK2 LITAF LMNA LMTK3 LMX1B LNX2 LONP1 LONRF3 LOXL3 LPXN LRATD2 LRCH4 LRIG3 LRRC1 LRRC37A LRRC41 LRRFIP2 LRRN2 LRRTM3 LRTM1 LSM3 LSMEM1 LTBP2 LTBP3 LURAP1L LUZP1 LVRN LY6D LYPD6B LYPLA2 LYRM1 LYVE1 LYZL2 LZTS2 MACF1 MACROH2A1 MAD2L1 MAEA MAFK MAGI3 MAGIX MALSU1 MALT1 MAML3 MAOA MAP2K1 MAP2K2 MAP2K3 MAP3K1 MAP3K11 MAP3K14 MAP3K20 MAP3K8 MAP4K4 MAP4K5 MARCKS MARCKSL1 MARK2 MAT2B MATCAP2 MATR3 MAZ MB MB21D2 MBD3 MBL2 MBLAC1 MBNL1 MBOAT7 MBP MC1R MCF2L MCHR1 MCM3AP MDFI MDGA2 MDM4 ME3 MECOM MECR MED15 MED9 MEF2D MEIS2 MELK MESP1 MET METRNL METTL2B METTL4 METTL9 MFAP2 MFN2 MFNG MFSD2A MGLL MGST1 MGST2 MICALL2 MID1IP1 MIDN MINDY3 MIS18BP1 MISP MKNK2 MKRN2 MMP2 MMP24OS MOB3A MORC3 MPEG1 MPHOSPH6 MPP7 MPRIP MPZL1 MROH2B MROH6 MRPL14 MRPL36 MRPL58 MRPS22 MRPS27 MSANTD3 MSI2 MSL2 MSN MSR1 MSRB2 MSRB3 MST1R MT2A MTHFD1L MTM1 MTMR1 MTMR2 MTMR4 MUC1 MUC16 MUC4 MUSK MYADM MYBPC1 MYCN MYEOV MYH14 MYH9 MYL12A MYO10 MYO18A MYO1C MYO1E MYO5C MYOCD MYOF MYOZ3 MYPN N4BP1 N4BP3 NAA20 NAALADL2 NAB2 NADK NAGK NAMPT NAP1L4 NAPA NAPEPLD NARS2 NAV1 NAXD NBPF15 NBPF4 NBPF6 NCEH1 NCKAP1 NCOA7 NCOR2 NDFIP2 NDRG1 NDUFA12 NDUFV2 NECTIN4 NEK6 NEK7 NENF NES NEURL1 NEURL3 NFATC1 NFATC4 NFIB NFIC NFKBIA NFX1 NHERF1 NHLRC4 NHSL3 NIBAN2 NKAIN1 NKD1 NLRP10 NME3 NNMT NOA1 NOCT NOG NOL4L NOM1 NOTCH3 NPAS2 NPAS3 NPC1 NPNT NPR3 NPTN NPTX2 NPW NPY4R NQO1 NR1D1 NR2E3 NR2F2 NR2F6 NR3C1 NR4A2 NREP NRIP1 NRXN1 NSD3 NSMCE3 NSMF NT5C2 NT5DC2 NTN4 NTNG2 NTPCR NUAK1 NUDCD2 NUFIP1 NUFIP2 NUMB NUP50 NVL NXNL2 OARD1 OBP2B OGDH OPN1LW OPN4 OPRK1 OR1I1 OR1M1 OR2V2 OR4C46 OSBPL11 OSBPL3 OSER1 OTOR OXSR1 P2RY2 P2RY6 PABPC1 PABPN1 PAK4 PALLD PALMD PAM PANX1 PAQR7 PARP12 PARVB PAWR PAX7 PAX8 PBDC1 PBX1 PCDH1 PCDH17 PCDH7 PCDHB2 PCDHB5 PCED1B PCF11 PCGF2 PCMTD1 PCSK1 PCSK6 PDCD1 PDCD1LG2 PDCD6IP PDE10A PDE1C PDE5A PDE7A PDGFA PDGFB PDGFC PDHX PDLIM5 PDXDC1 PDXK PDZD7 PERP PFN1 PFN2 PGAM1 PGCKA1 PGLS PGRMC2 PHACTR4 PHF12 PHF3 PHGDH PHLDA1 PHLDA2 PHLDA3 PHLDB1 PHLPP1 PHLPP2 PHOX2B PHPT1 PICALM PIGV PIK3C2A PIK3C2B PIK3C2G PIK3IP1 PIK3R1 PIK3R3 PIM3 PIP PIP5K1A PIP5KL1 PITPNB PITPNM2 PKD1L2 PKIA PKMYT1 PKP1 PLA2G6 PLAAT2 PLAAT3 PLAAT4 PLAC8 PLAGL2 PLAT PLAU PLCB4 PLCE1 PLCH2 PLEKHA2 PLEKHA6 PLEKHA7 PLEKHF1 PLEKHF2 PLEKHG3 PLEKHG5 PLEKHM2 PLPP2 PLSCR1 PLSCR2 PLXDC2 PLXNA2 PLXNB1 PLXNB2 PMEPA1 PMP22 PMS2 PNMA1 PNMA2 PNPLA2 PNRC1 POFUT3 POLD4 POLDIP3 POLI POMZP3 POSTN POTEA POU1F1 POU3F4 PPARD PPCDC PPFIBP1 PPFIBP2 PPIL2 PPL PPP1CB PPP1R13L PPP1R14D PPP1R15A PPP1R15B PPP1R16A PPP1R1B PPP1R36 PPP1R3E PPP1R9A PPP1R9B PPP3CA PPP3CC PPP4C PPP5C PRAG1 PRDM2 PRELP PRKAB2 PRKCA PRKCD PRKD2 PRLR PRMT2IP PROM1 PRP4K PRPF18 PRPF40A PRPH PRR12 PRR16 PRRC2B PRRC2C PRSS27 PRSS8 PRTFDC1 PRTG PRUNE2 PRX PSAP PSG1 PSG2 PSME4 PTBP1 PTCH1 PTGER4 PTGES3 PTHLH PTK2 PTK6 PTMA PTMS PTOV1 PTP4A1 PTP4A2 PTPA PTPN13 PTPN14 PTPN18 PTPN3 PTPRA PTPRB PTPRC PTPRCAP PTPRG PTPRJ PTPRK PTPRR PTTG1IP PTTG2 PUDP PUF60 PUM2 PUS10 PXDC1 PXDN PXN QRFP RAB11FIP2 RAB20 RAB24 RAB2A RAB34 RAB38 RAB3C RAB4A RAB5IF RAB8B RABGEF1 RAC1 RAD23B RAD52 RAF1 RAI14 RALGDS RANBP9 RANGAP1 RAP1B RAP1GAP RAP1GAP2 RAP2B RAPGEF1 RAPGEF2 RAPGEF3 RARA RASSF1 RASSF3 RBFOX2 RBM14 RBM47 RBPJ RC3H1 RC3H2 RCC1 RCC2 RCOR2 RCOR3 REEP3 RELL1 RFFL RFX8 RGMB RGS1 RGS12 RGS3 RGS4 RHBDD3 RHBDF1 RHOBTB2 RHOBTB3 RHOC RHOD RHOF RIC1 RIC3 RICTOR RIN2 RIOK3 RND3 RNF114 RNF126 RNF141 RNF145 RNF149 RNF168 RNF180 RNF187 RNF19A RNF213 RNF216 RNF217 RNF223 RNF4 RNF43 RNF44 RNLS ROCK1 ROS1 RPEL1 RPL10A RPL18A RPL26L1 RPL27A RPL7L1 RPLP0 RPLP1 RPRD2 RPS12 RPS14 RPS16 RPS23 RPS9 RRAS RRBP1 RREB1 RTKN2 RTL10 RTN4 RUNX1 RYBP S100A10 S100A11 S100A16 S100A2 S100P S100PBP S1PR3 SAA2 SACK1E SAMD4A SAMSN1 SARDH SASH1 SATB2 SAV1 SAXO4 SCARB2 SCD SCGB1D2 SCGB3A2 SCNN1A SCOC SCRN1 SDC1 SDC2 SDC3 SDC4 SEC14L2 SEC63 SELENOI SELENOP SELENOT SEMA3A SEMA3F SEMA4B SEMA4C SENP7 SEPHS1 SERHL2 SERINC2 SERPINB1 SERPINI1 SESTD1 SET SFN SFT2D2 SGIP1 SGMS2 SGTA SH2D3A SH2D4A SH3BGRL3 SH3BP1 SH3BP2 SH3BP4 SH3GL1 SH3GLB2 SH3RF1 SH3RF2 SHB SHC1 SHISA9 SHOC1 SIDT1 SIM2 SIRPB2 SIX5 SKA2 SKAP2 SKIDA1 SLC10A6 SLC11A2 SLC13A2 SLC14A1 SLC16A6 SLC17A5 SLC19A1 SLC1A3 SLC1A4 SLC1A5 SLC1A7 SLC20A2 SLC22A15 SLC22A16 SLC24A3 SLC25A25 SLC25A3 SLC25A5 SLC27A5 SLC28A1 SLC29A1 SLC29A3 SLC2A9 SLC30A1 SLC30A10 SLC35A1 SLC35C1 SLC35D4 SLC35E1 SLC35F6 SLC38A2 SLC38A4 SLC39A4 SLC3A2 SLC44A1 SLC44A2 SLC45A4 SLC47A2 SLC4A3 SLC4A7 SLC4A8 SLC5A1 SLC6A6 SLC9A1 SLC9A8 SLCO3A1 SLFN5 SLIT2 SLITRK2 SLITRK6 SLMAP SLTM SMAD6 SMAD7 SMARCA2 SMARCD2 SMC4 SMG1 SMG5 SMG9 SMIM1 SMIM3 SMN1 SMOX SMTN SMURF1 SMYD2 SMYD3 SNCG SNX24 SNX5 SNX9 SOCS5 SORL1 SOX13 SOX17 SOX4 SOX5 SP1 SP100 SP3 SP6 SPACA6 SPAG7 SPANXN1 SPATS2L SPC24 SPEN SPIN4 SPINK4 SPINT2 SPMIP3 SPNS2 SPPL3 SPRED1 SPRED2 SPRY1 SPRY2 SPTAN1 SPTBN2 SPTSSA SQOR SQSTM1 SRCIN1 SRF SRGAP2C SRP9 SRRM2 SRSF3 SSBP3 SSPN ST3GAL1 ST7L ST8SIA1 ST8SIA6 STAG1 STAG2 STAM STAMBP STAMBPL1 STARD13 STARD5 STAT4 STEAP1B STK11 STK17A STK24 STK35 STK40 STMP1 STN1 STRA6 STX10 STX2 STXBP5 SUCLG2 SUGCT SULF1 SULT1A4 SULT1B1 SUPT3H SUSD1 SUSD6 SWAP70 SYDE2 SYK SYNM SYPL1 SYT2 SYT8 SYTL1 TACC2 TACC3 TACSTD2 TAF1B TAF1D TAGLN2 TANC1 TARS1 TASOR2 TAX1BP3 TBC1D10A TBC1D8 TBC1D9 TBL1X TBL1XR1 TBX1 TBX3 TBX4 TBX6 TC2N TCAP TCEA1 TCF7L2 TCIM TCIRG1 TEAD1 TECRL TEN1 TENM2 TENT5A TES TET2 TEX2 TEX46 TFAP2C TFE3 TFPI TFRC TGFA TGFB2 TGFB3 TGFBR2 TGOLN2 TH THADA THAP2 THBS1 THUMPD3 TIMP2 TIMP3 TINAGL1 TIPARP TIPE3 TJP2 TJP3 TK2 TLCD1 TLE3 TLL1 TLR5 TM2D2 TM4SF18 TMC1 TMC5 TMED10 TMEM144 TMEM14C TMEM165 TMEM217 TMEM238 TMEM245 TMEM256 TMEM259 TMEM268 TMEM40 TMEM45A TMEM45B TMEM52B TMEM63A TMEM63C TMEM80 TMEM8B TMOD3 TMPRSS15 TMSB10 TMTC1 TMTC2 TMTC3 TNC TNFAIP8 TNFRSF10A TNFRSF10D TNFRSF11B TNNT3 TNPO1 TNR TNRC18 TNS2 TNS3 TOB1 TOB2 TOM1 TOX2 TP53I3 TP53INP2 TP53RK TPBG TPD52L2 TPM1 TPM4 TPP2 TPTE TRAF2 TRAF3IP2 TRAF4 TRAF6 TRAM1 TRAM2 TRAPPC3 TREX1 TRHDE TRIB1 TRIB2 TRIM16 TRIM2 TRIM25 TRIM3 TRIM32 TRIM47 TRIM55 TRIM71 TRIM8 TRIO TRIOBP TRMT1 TRMT112 TRMU TRNP1 TRPC4 TRPS1 TSC22D2 TSC22D3 TSEN2 TSHZ1 TSHZ2 TSKU TSPAN1 TSPAN14 TSPAN15 TSPAN2 TSPAN8 TTC39A TTI1 TUBG2 TUFT1 TUT7 TWF2 TWIST1 TXN TXN2 TXNDC12 TXNDC2 TXNIP U2AF2 UACA UBAC2 UBALD1 UBAP1 UBC UBE2D2 UBE2D3 UBE2H UBE2I UBE2R2 UBE2V1 UBL3 UBR5 UGP2 ULK1 UNC13D UNKL UPK1B UPK3A UPP1 UQCRHL UROS USP1 USP15 USP17L10 USP22 USP3 USP44 USP48 USP53 USP9X VAMP3 VAMP4 VANGL1 VAPA VASN VASP VCL VDAC1 VEGFA VEGFB VEGFC VEZF1 VGF VGLL3 VGLL4 VIPR1 VPS26A VPS26C VPS37B VPS37C VSIG10L VSNL1 VWA2 VWF WASL WBP4 WDFY2 WDR1 WDR13 WDR26 WDR72 WDR74 WDR75 WDR82 WEE1 WFDC3 WFS1 WHAMM WIPI1 WNK1 WNK2 WNT5A WNT7B WSB2 WTAP WWC1 WWC3 WWP1 WWTR1 XBP1 XCR1 XKR3 XPO1 XPO5 XXYLT1 YAP1 YBX3 YME1L1 YOD1 YWHAZ YY1 ZBTB1 ZBTB16 ZBTB18 ZBTB2 ZBTB38 ZBTB4 ZBTB43 ZBTB47 ZBTB5 ZBTB7A ZBTB7B ZC3H4 ZC3H7A ZC3HAV1 ZCCHC2 ZDHHC3 ZDHHC5 ZDHHC7 ZFAND2A ZFAND5 ZFHX3 ZFP36 ZFP36L1 ZFP36L2 ZFR ZFX ZHX1 ZIC4 ZMAT3 ZMIZ2 ZMYM5 ZMYND11 ZNF133 ZNF276 ZNF316 ZNF341 ZNF350 ZNF398 ZNF431 ZNF444 ZNF460 ZNF462 ZNF517 ZNF552 ZNF580 ZNF608 ZNF628 ZNF655 ZNF689 ZNF697 ZNF703 ZNF710 ZNF750 ZNF768 ZNF770 ZNF787 ZNF804A ZNF827 ZNG1E ZNHIT1 ZNRF1 ZRANB1 ZSWIM4 ZSWIM6 ZXDA ZXDB ZZZ3

Column: NIHMS1954806-supplement-8.xlsx-superenhancers_SUM185_wt_long_d-closest_gene
Genes (1895): A2M ABCC2 ABCC3 ABHD10 ABHD11 ABHD5 ABI1 ABLIM3 ABTB1 ABTB3 ACAA2 ACOT6 ACOT7 ACP6 ACSF2 ACTB ACTBL2 ACTN1 ACTN4 ACTR6 ACVR1 ADAM12 ADAM17 ADAMTS12 ADAMTS15 ADAMTS4 ADAMTS6 ADAMTS9 ADAMTSL1 ADAMTSL4 ADAP1 ADCY5 ADCY9 ADGRE5 ADGRF1 ADGRG1 ADH5 ADORA1 ADORA2A ADORA2B ADRA1B ADRB2 ADRM1 ADTRP AFAP1L2 AFF4 AGAP1 AGTR1 AHDC1 AHNAK AHNAK2 AJM1 AJUBA AKAP10 AKAP8 AKIRIN2 AKNAD1 AKT3 ALDH1A3 ALDH3A2 ALDH3B1 ALDH7A1 ALKBH5 ALLC ALPP AMD1 AMELX AMZ1 ANG ANGPT1 ANK3 ANKFN1 ANKLE2 ANKRD1 ANKRD10 ANKRD2 ANKRD28 ANKRD30A ANKRD30B ANKRD35 ANKRD40 ANO2 ANO3 ANP32A ANXA1 ANXA2 ANXA5 ANXA8L1 AP1S3 AP2M1 AP5B1 AP5Z1 APBB2 APCDD1 APOL6 AQP2 AQP3 ARAP3 ARB2A ARFGAP3 ARHGAP11B ARHGAP12 ARHGAP35 ARHGAP40 ARHGAP8 ARHGDIA ARHGEF10L ARHGEF12 ARHGEF16 ARHGEF18 ARHGEF37 ARID1B ARID5B ARL4C ARL6IP5 ARMC1 ARMC5 ARPC5 ARRDC1 ARSJ ART4 ARTN ASAP1 ASAP3 ASB7 ASCC2 ASF1A ASF1B ASXL1 ATF7IP ATG101 ATN1 ATP1A1 ATP2A2 ATP2B2 ATP2B4 ATP5MG ATP6V0E2 ATP6V1G3 ATP9A ATRAID ATXN2 ATXN2L ATXN7L3 AXIN1 AZIN1 B3GALT5 B3GNT5 B4GALT5 BAG4 BANP BARX2 BAZ1A BBX BCAP29 BCAR1 BCAS4 BCL10 BCL11B BCL2L11 BCL2L14 BCL3 BCL7A BCOR BEND3 BEST1 BET1 BGN BHLHE41 BICRA BIN1 BLCAP BMAL2 BMF BMP1 BMP4 BMPR1B BNC2 BPIFB1 BRD1 BRD4 BRF2 BRI3 BRWD1 BTBD16 BTBD3 BUB3 C11orf58 C11orf91 C12orf56 C14orf132 C15orf61 C15orf62 C17orf58 C1QTNF6 C1orf105 C1orf116 C1orf174 C1orf198 C21orf58 C2CD3 C4B_2 C4orf51 C6orf132 C6orf62 CA12 CAB39 CABLES1 CACHD1 CACNG4 CACUL1 CADM2 CALCRL CALD1 CALM2 CALML5 CAMK2D CAMK2N1 CAMKK1 CAND1 CAP1 CAPG CAPN2 CAPN9 CAPNS1 CAPRIN1 CAPS CAPSL CARD19 CARD9 CASP8 CASZ1 CAV2 CAV3 CBLN2 CBS CBX4 CBX7 CCDC12 CCDC185 CCDC190 CCDC47 CCDC71L CCDC91 CCN2 CCN4 CCN5 CCND3 CCNDBP1 CCNL1 CCNYL1 CD109 CD164 CD180 CD46 CD82 CD9 CD93 CDA CDC42BPB CDC42BPG CDC42EP2 CDC42EP3 CDC42EP4 CDC42SE1 CDCA4 CDH1 CDH13 CDH18 CDH22 CDH6 CDK13 CDK14 CDK17 CDK5 CDKN2A CDKN3 CDR2 CDS1 CEACAM3 CEACAM6 CEBPB CEBPG CELSR2 CENPU CEP170 CEP290 CEP63 CERS2 CFL1 CFLAR CGN CHD3 CHD9 CHKA CHRDL2 CHST14 CHST3 CIDEC CILK1 CIMIP1 CIRBP CIROZ CISH CITED2 CITED4 CKS2 CLCN2 CLDN1 CLDN23 CLDN4 CLDN6 CLEC14A CLIC4 CLIP4 CLK1 CLK4 CLMN CLOCK CLSTN1 CLTC CMBL CMKLR1 CMTM7 CNBP CNIH3 CNN3 CNOT12 CNOT6 CNOT8 COL13A1 COL16A1 COL1A1 COL1A2 COL3A1 COL6A3 COL9A3 COLEC12 COLGALT2 COMMD3 COMP COMT COPG1 COPS5 COPS8 COQ2 COQ5 CORO1A CORO1C CORO2B COX20 CPAMD8 CPED1 CPM CPNE4 CPQ CPTP CRABP2 CRACR2A CREB1 CREB3 CRIM1 CRIP2 CRISPLD2 CRYAA CSF3 CSK CSNK1D CST6 CTAGE1 CTBP1 CTBP2 CTCF CTDSP1 CTDSP2 CTIF CTNNB1 CTNND1 CTSC CTSH CTTN CUBN CUEDC1 CUL2 CUL4A CWC27 CX3CL1 CXCL13 CXCL2 CXCL8 CYB561 CYCS CYP26B1 CYREN CYTH3 DAB2 DAB2IP DAD1 DAGLA DALRD3 DAPK1 DAZL DBF4 DCAF5 DCBLD2 DCUN1D2 DDAH1 DDB2 DDIT4 DDX11 DDX3X DEK DENND2A DENND2D DENND3 DENND4C DERA DGKB DGKI DGLUCY DIP2B DIPK2A DLG5 DLK1 DLX1 DLX5 DMBT1 DMD DNAAF2 DNAH5 DNAJB4 DNAJC5 DNAJC5B DNASE1 DNMBP DNMT1 DOCK7 DOP1B DPH6 DPP9 DPT DPYSL2 DRC10 DRC8 DSC3 DSCAML1 DST DSTN DTX2 DTX4 DTYMK DUSP10 DUSP14 DUSP16 DUSP22 DUSP28 DUSP4 DUSP5 DUSP6 DUT DVL1 DVL2 DYNC1H1 DYNC2I2 DYNLT1 DYNLT4 DYRK1A E2F2 E2F3 EAPP EBF1 ECH1 ECHDC3 ECPAS EDIL3 EDN1 EDN2 EEA1 EEF1A1 EEF1D EEF2K EFNA1 EFNA5 EFNB1 EFTUD2 EGFR EGLN1 EGR2 EHF EIF2B2 EIF2B5 EIF4A2 EIF4B EIF4EBP1 EIPR1 ELF1 ELF3 ELOVL6 EML4 EN1 ENAH ENTPD2 EOLA2 EPAS1 EPB41L4B EPC2 EPHB4 EPHX1 EPS15L1 ERBB2 ERBB3 ERBIN ERCC1 ERMP1 ERP27 ERRFI1 ESR1 ESRP2 ESRRG ESYT2 ETV4 ETV5 ETV6 EVA1C EXOC3L4 EXOC8 EXOSC4 EXT1 EYA2 EYA4 F3 F8A2 FA2H FAAP100 FABP12 FAIM2 FAM133B FAM156A FAM156B FAM161A FAM180A FAM222B FAM3C FAM50B FAM9C FANCL FAT1 FAT2 FBLIM1 FBRS FBXO15 FBXO32 FBXW12 FCHO2 FEM1B FEZ2 FGD4 FGFBP1 FGFR1 FGFR3 FGL2 FHIP2A FHIT FHL2 FHOD1 FIBP FIGN FIGNL2 FJX1 FLII FLNA FLNB FLRT2 FLYWCH1 FN1 FNDC3B FOS FOXC1 FOXD4L5 FOXK1 FOXN2 FOXO1 FOXO3 FRMD4A FRMD6 FRZB FSCN1 FSHR FST FSTL1 FTSJ1 FXYD5 FYB1 FYCO1 FZD1 FZD10 FZD4 FZD7 GAB2 GABRE GABRP GADD45A GADD45B GADD45G GAL3ST2 GALNT10 GALNT17 GALNT2 GALNT3 GALNT5 GAP43 GAPDH GATA2 GATAD2A GATD1 GCNT1 GCNT2 GCNT3 GCOM1 GDF15 GEMIN7 GGT5 GJA5 GJC1 GJC3 GLI3 GLS GLUL GM2A GNA12 GNA13 GNA14 GNAQ GNB1L GNB2 GNE GNRH1 GOLIM4 GOLPH3 GOPC GPBP1 GPCPD1 GPD2 GPM6B GPR137 GPR17 GPR55 GPR78 GPR87 GPRC5C GPT GRAMD1B GRAMD2A GRAMD2B GREB1 GRHL2 GRHL3 GRHPR GRID1 GRIK4 GRIN2A GRINA GSAP GSE1 GSG1 GSK3B GSN GSR GTF2H5 GTF2I GTF2IRD1 GTF2IRD2B GTF3C2 GTPBP2 GUCY1A1 GUK1 GYPC H1-0 H2BC11 H2BC21 H3C12 H3C7 H4C11 H4C5 H4C8 HAAO HACD2 HAO1 HAPLN1 HAS3 HCAR2 HDAC7 HDGF HDIP1 HEBP2 HEG1 HERC4 HES1 HEXB HEXIM1 HGFAC HIF1A HILPDA HINT1 HIPK2 HIPK3 HIVEP1 HIVEP2 HIVEP3 HK2 HKDC1 HLA-DRB3 HMGA2 HMGB1 HMGCS2 HNRNPA0 HNRNPA2B1 HNRNPA3 HNRNPF HNRNPH1 HNRNPH3 HNRNPK HNRNPU HNRNPUL1 HOOK2 HOPX HOXA1 HOXC11 HPCAL1 HR HS3ST1 HSD11B2 HSD17B2 HSF1 HSP90AA1 HSPBAP1 HSPG2 HUWE1 HYAL2 ICE1 IDH2 IDO1 IER5L IFFO2 IFITM10 IFNGR2 IGDCC3 IGF2BP2 IGF2BP3 IGFBP3 IKBKG IKZF2 IL15RA IL1RAP IL20RB IL34 IL37 IL4R IL6 IL6R IL6ST IL7R INAFM2 INAVA INHBA INHBB INO80C INSC IP6K3 IPO5 IPO7 IQGAP1 IQGAP2 IQSEC1 IRAG1 IRAK1 IRF2 IRF2BP2 IRF2BPL IRS1 IRS2 IRX1 IRX2 IRX4 ITGA11 ITGA2 ITGA6 ITGB4 ITGB8 ITPRIPL2 IZUMO2 JADE1 JADE2 JARID2 JCAD JDP2 JRK JUN JUND JUP KCNH5 KCNIP3 KCNJ12 KCNK17 KCNK3 KCNK5 KCNMA1 KCNMB1 KCTD1 KCTD20 KCTD3 KDM4B KDM4C KDM6B KIAA0232 KIAA0930 KIAA1549 KIF13A KIF3C KLF10 KLF12 KLF4 KLF5 KLF6 KLF7 KLF9 KLHDC2 KLHL21 KLHL29 KLK10 KMT2D KRR1 KRT13 KRT16 KRT18 KRT23 KRT78 KRT8 KRT80 KRTAP4-7 KYNU L3HYPDH LAD1 LAMB1 LAMC2 LAMP5 LANCL2 LAPTM4A LARP1 LARP4B LASP1 LDAH LDB1 LDLR LDLRAD3 LDLRAD4 LEPROT LFNG LGALS1 LGALS3BP LGSN LHFPL7 LIF LIFR LIMA1 LIMCH1 LIME1 LIMK1 LIMK2 LIPE LIPH LITAF LMNA LMO3 LMO4 LMTK3 LNX2 LONP1 LOXL1 LPIN2 LPXN LRATD2 LRP8 LRRC1 LRRC27 LRRC32 LRRC37A LRRFIP1 LRRFIP2 LRRTM3 LRTM2 LSM3 LTBP2 LTBP4 LUZP1 LVRN LY6D LYPLA2 LYRM1 LYST LYVE1 LYZL1 LZTS2 MAB21L1 MAB21L4 MACF1 MACROH2A1 MAD1L1 MAD2L1 MAFK MAGI1 MAGI3 MAGIX MAL MALSU1 MALT1 MAML3 MAMLD1 MAP1B MAP2K3 MAP3K1 MAP3K11 MAP3K13 MAP3K14 MAP4K4 MAP4K5 MARCKSL1 MARK2 MARK3 MAT2B MATR3 MB MB21D2 MBD3 MBL2 MBLAC1 MBNL2 MBOAT7 MBP MC1R MCC MCF2L MCHR1 MCM3AP MDFI MDGA2 MDM4 ME3 MECOM MECR MED15 MED9 MEF2D MEIS2 MELK MESP1 MET METTL4 METTL8 METTL9 MFAP2 MFNG MFSD12 MFSD2A MGST1 MID1IP1 MIDN MINDY3 MIS18BP1 MKRN2 MMP15 MMP2 MMP24OS MMP7 MNT MOK MORC3 MPEG1 MPP7 MPZL1 MROH6 MROH9 MRPL58 MRPS10 MRPS30 MS4A7 MSANTD3 MSL2 MSRB3 MST1R MSX2 MT2A MTAP MTCL1 MTF1 MTHFD1L MTM1 MTMR1 MTMR12 MTMR2 MTSS2 MUC16 MUSK MVP MYADM MYBL1 MYBPC1 MYCN MYH9 MYO10 MYO18A MYO1C MYO1E MYO5C MYOF MYOZ2 MYOZ3 N4BP1 N4BP3 NAA20 NAALADL2 NAB2 NAMPT NAP1L4 NARS2 NAXD NBN NBPF15 NBPF9 NCKAP1 NCOA2 NCOA3 NCOA7 NCOR2 NDFIP2 NDRG1 NDUFV2 NECTIN1 NECTIN4 NEK7 NENF NES NF2 NFATC4 NFE2L1 NFE2L3 NFIB NFIC NFKBIA NFX1 NHERF1 NIBAN2 NID2 NKAIN1 NMNAT2 NMRAL1 NOA1 NOCT NOG NOL4L NOM1 NOP53 NOTCH2 NPAS2 NPNT NPR3 NPTN NPW NPY2R NQO1 NR1D1 NR2E3 NR2F2 NR3C1 NR3C2 NR4A2 NRCAM NREP NRIP1 NRP2 NRXN1 NSD3 NSMAF NSMCE3 NSMF NT5C2 NT5DC2 NTN4 NTPCR NTRK2 NUAK1 NUAK2 NUDCD2 NUFIP2 NUMB NVL NWD1 NXN NXNL2 OARD1 OPN4 OPRK1 OR1I1 OR2V2 OSBPL11 OSBPL3 OSER1 OTULINL OXTR P2RY2 PABPC1 PABPN1 PACSIN2 PADI1 PADI2 PAK4 PALLD PAM PANO1 PANX1 PAPSS2 PAQR7 PARD3B PARVB PAWR PAX7 PAX8 PBX1 PC PCDH1 PCDH17 PCED1B PCGF2 PCMTD1 PCNX1 PCSK1 PCSK6 PDCD6IP PDE10A PDE1C PDE4DIP PDE5A PDE6A PDE7A PDGFB PDGFC PDK3 PDLIM5 PDXDC1 PDXK PDZD7 PDZK1IP1 PECAM1 PEG10 PEX10 PFN1 PFN2 PFN3 PGAM1 PGLS PGM1 PGRMC2 PHACTR2 PHF12 PHF19 PHF3 PHGDH PHLDA1 PHLDA3 PHLDB1 PHLDB2 PHLPP1 PHLPP2 PHPT1 PIK3C2A PIK3C2B PIK3R1 PIK3R3 PIM3 PIP5K1A PIP5K1C PKD1L2 PKIA PKMYT1 PKP1 PLA2G6 PLAAT2 PLAAT3 PLAAT4 PLAC8 PLAC9 PLAU PLCB4 PLCE1 PLD1 PLEC PLEKHA2 PLEKHA6 PLEKHA7 PLEKHF1 PLEKHF2 PLEKHG3 PLEKHM2 PLG PLOD2 PLS3 PLXNA2 PLXNB1 PLXNB2 PMAIP1 PMEPA1 PMS2 PNMA1 PNMA2 PNPLA2 PNRC1 PODXL POLD4 POMZP3 POSTN POU1F1 PPARG PPCDC PPFIBP1 PPFIBP2 PPIL2 PPL PPP1CB PPP1R13L PPP1R14D PPP1R15B PPP1R16A PPP1R1B PPP3CC PPP4C PPP4R1 PRDM11 PRDM8 PRELP PREP PRICKLE2 PRKCA PRKCD PRMT2IP PROM2 PRP4K PRPF18 PRPF40A PRR12 PRR16 PRR5L PRR7 PRRC2B PRRX1 PRSS27 PRSS38 PRSS8 PRX PSAP PSG11 PSG2 PSG5 PTBP3 PTCD2 PTCH1 PTGES3 PTGIS PTHLH PTK2 PTK6 PTOV1 PTP4A1 PTP4A2 PTPA PTPN12 PTPN14 PTPN18 PTPN2 PTPRB PTPRC PTPRE PTPRG PTPRJ PTPRM PTPRO PTPRR PUF60 PUM2 PVR PXDN PXN PYGB QRFP RAB11FIP2 RAB20 RAB24 RAB32 RAB34 RAB38 RAB4A RAB8B RABGEF1 RABL6 RAC1 RAD18 RAD51B RAD52 RAET1E RAF1 RAI14 RAMP1 RANBP9 RANGAP1 RAP1B RAP1GAP RAP2B RAPGEF3 RAPGEF5 RARA RARRES1 RASA4B RASSF3 RBM38 RBMS2 RBPJ RC3H1 RC3H2 RCC1 RCC2 RCOR2 RCOR3 REEP3 RELT RERG RETREG1 RFFL RFLNA RGMB RGS12 RGS2 RGS3 RHBDD3 RHOBTB2 RHOBTB3 RHOC RHPN2 RIC1 RICTOR RIIAD1 RIN2 RLF RND3 RNF115 RNF126 RNF145 RNF182 RNF187 RNF19A RNF213 RNF216 RNF217 RNF4 RNF44 ROR2 RPEL1 RPL10A RPL18A RPL27A RPL31 RPL39L RPL7L1 RPLP0 RPLP1 RPRD2 RPS12 RPS14 RPS16 RPS9 RRAS RTL10 RTN4 RUNX1 RUSC1 RUSC2 RYBP S100A10 S100A11 S100A16 S100A2 S100P S100PBP SACK1B SALL3 SAMD10 SAMD4A SASH1 SAT1 SATB2 SAV1 SCAND1 SCARA5 SCARB2 SCD SCEL SCGB3A2 SCNN1A SCOC SCRG1 SCRN1 SDC1 SDC4 SEC63 SECTM1 SELENOP SELENOT SEMA3A SEMA4B SEMA4C SENP7 SERHL2 SERINC2 SERP2 SFN SFT2D2 SGCE SGIP1 SGMS2 SH2B2 SH2D3A SH2D4A SH3BP2 SH3BP4 SH3GL1 SH3RF1 SH3RF2 SHB SHC1 SHH SHISA9 SIDT1 SIGLEC15 SIK1 SIPA1L3 SIRPB1 SIRPB2 SIRPD SIX5 SKAP2 SKI SKIDA1 SLC10A6 SLC11A2 SLC13A2 SLC16A6 SLC17A5 SLC19A1 SLC1A3 SLC1A4 SLC1A5 SLC1A7 SLC20A2 SLC22A15 SLC25A5 SLC28A1 SLC29A1 SLC2A9 SLC30A1 SLC30A10 SLC30A2 SLC30A8 SLC31A2 SLC35A1 SLC35C1 SLC35D4 SLC35F6 SLC38A1 SLC38A4 SLC38A6 SLC39A4 SLC3A2 SLC43A3 SLC44A1 SLC45A4 SLC4A7 SLC4A8 SLC5A1 SLC6A6 SLC6A9 SLC75A1 SLC7A1 SLC8A3 SLC9A8 SLFN5 SLIT2 SLITRK6 SLMAP SLTM SMAD6 SMAD7 SMARCA2 SMARCD2 SMG1 SMG9 SMIM1 SMIM3 SMTN SMURF2 SMYD2 SMYD3 SNTB2 SNX24 SNX29 SNX9 SOCS3 SOCS5 SOCS6 SORBS2 SORL1 SOX13 SOX2 SOX4 SOX5 SP1 SP100 SP3 SP6 SPACA6 SPAG7 SPANXN1 SPATS2L SPC24 SPDEF SPEN SPIDR SPINT2 SPIRE1 SPMIP3 SPNS2 SPOCK2 SPOP SPRED1 SPRED2 SPRY1 SPRY2 SQOR SRCIN1 SRF SRGAP1 SRGAP2C SRP9 SSBP2 SSPN SSUH2 ST14 ST3GAL1 ST6GALNAC5 ST7L ST8SIA1 ST8SIA6 STAG1 STAM STAMBPL1 STARD5 STAT4 STC2 STK11 STK24 STK40 STMN2 STMP1 STN1 STON2 STPG4 STRN STS STX10 STX2 STXBP5 SULF1 SULT1A2 SULT1A4 SULT1B1 SULT4A1 SUN2 SUPT3H SUSD2 SUSD6 SVIL SWAP70 SYCP2 SYDE2 SYK SYN3 SYNC SYPL1 SYT2 SYT8 SYTL1 TACC2 TACR2 TACSTD2 TAF1B TAF1D TAF4B TAGLN2 TANC1 TASOR2 TAX1BP1 TAX1BP3 TBC1D10A TBC1D8 TBL1X TBL1XR1 TBX1 TBX3 TBX4 TC2N TCAP TCEA1 TCF4 TCF7L2 TCIM TEAD1 TECR TECRL TEN1 TENM2 TES TEX2 TEX46 TFAP2C TFE3 TFRC TGFA TGFB2 TGFB3 TGFBR2 TGOLN2 THAP2 THBS1 THRAP3 TIGD6 TIMP2 TIMP3 TINAGL1 TINCR TIPARP TIPE3 TJP3 TK2 TLCD1 TLE4 TLL1 TLR5 TM2D2 TM4SF18 TMC1 TMC6 TMCC3 TMED10 TMEM114 TMEM129 TMEM131L TMEM14C TMEM165 TMEM209 TMEM217 TMEM242 TMEM268 TMEM40 TMEM45A TMEM45B TMEM63A TMEM63C TMEM80 TMEM86A TMEM8B TMEM92 TMOD1 TMOD3 TMSB10 TMTC1 TMTC3 TNC TNFAIP8 TNFRSF10A TNFRSF11B TNIP1 TNNT3 TNPO1 TNR TNRC18 TNS2 TNS3 TOB1 TOB2 TOLLIP TOM1 TOR3A TOX2 TP53I3 TP53INP2 TPBG TPD52L2 TPM1 TPM2 TPM4 TPP2 TRAF2 TRAF4 TRAM1 TRAM2 TRAPPC3 TRDMT1 TRHDE TRIB1 TRIB2 TRIM14 TRIM16 TRIM2 TRIM29 TRIM3 TRIM32 TRIM47 TRIM55 TRIM62 TRIOBP TRMT1 TRMT112 TRNP1 TRPC4 TRPS1 TSC22D2 TSHZ1 TSHZ2 TSHZ3 TSKU TSPAN1 TSPAN15 TSPAN2 TTC39A TTLL11 TTYH3 TUBG2 TUFT1 TWF2 TWIST1 TXN TXN2 TXNDC12 TXNDC2 UBAC2 UBALD1 UBALD2 UBAP1 UBASH3B UBE2D3 UBE2H UBE2R2 UBL3 UBR5 UGP2 UGT1A6 ULK1 UNC13D UNC5C UNKL UPP1 UQCRHL USP1 USP17L10 USP22 USP48 USP53 USP9X UST UTP6 UTRN VAMP3 VAMP4 VANGL1 VAPA VASN VAV2 VCL VDAC1 VDAC2 VEGFA VEGFB VEZF1 VGLL3 VGLL4 VOPP1 VPS26A VPS26C VPS37B VSNL1 VWF WASL WBP4 WDFY2 WDR1 WDR13 WDR26 WDR38 WDR72 WDR74 WDR75 WDR82 WEE1 WFS1 WHAMM WIPI1 WNK1 WNK2 WNT5A WNT7A WNT7B WSB2 WTAP WWC1 WWC2 WWP1 WWTR1 XBP1 XCR1 XKR3 XPO1 YAP1 YBX3 YME1L1 YOD1 YWHAZ YY1 ZBTB1 ZBTB18 ZBTB2 ZBTB4 ZBTB47 ZBTB5 ZC3H12C ZC3H4 ZC3H7A ZC3HAV1 ZCCHC2 ZDHHC7 ZEB1 ZFAND2A ZFAND5 ZFHX3 ZFP36 ZFP36L1 ZFP36L2 ZFX ZFYVE21 ZHX1 ZIC4 ZIC5 ZMAT3 ZMYM5 ZMYND11 ZNF133 ZNF276 ZNF341 ZNF350 ZNF366 ZNF367 ZNF395 ZNF398 ZNF462 ZNF517 ZNF521 ZNF532 ZNF552 ZNF608 ZNF655 ZNF689 ZNF7 ZNF703 ZNF704 ZNF710 ZNF750 ZNF768 ZNF770 ZNF787 ZNF804A ZNF827 ZNF860 ZNG1E ZP3 ZRANB1 ZSWIM4 ZSWIM6 ZXDA ZXDB

Column: NIHMS1954806-supplement-8.xlsx-superenhancers_SUM185_dH3_short-closest_gene
Genes (43): ABCA4 ABCC3 ADGRE5 AGR3 AMELX CASP8 CD164 CIROZ CLDN14 COL5A2 CTAGE1 DENND3 ECT2L EIF2B2 EPHX1 ESR1 FHIT FZD4 H1-2 HMGCS2 IGFBP3 MDM4 MSI2 NARS2 NTPCR PBX1 PCSK1 PIK3C2G PRDM11 SLC13A2 SLC38A4 SLITRK6 SMPD3 SSBP2 TBC1D8 TMEM242 TMEM45A TNR TRIO TRPS1 VAV3 VCAN ZNF703

Column: NIHMS1954806-supplement-8.xlsx-superenhancers_SUM185_dH3_long-closest_gene
Genes (15): BGN C1orf105 ECHDC3 EYA4 FJX1 GYPC L3HYPDH MAMLD1 PDGFC POU1F1 SLC8A3 STC2 THBD VSNL1 ZNF608
